Gene lists read by software from the paper's tables and supplementary files (Rummagene). Names were converted to human gene symbols, whatever the organism studied; row order is not kept.

Genes (56): RPL23, EIF4A1, SEC22B, DHCR7, EMC2, ATP2A2, ZMPSTE24, DLAT, LBR, SEC63, HMGN1, TMEM109, LCLAT1, BCAP31, RPS27A, RPN2, MAGT1, PRAF2, TMED9, VCP, LSG1, MLEC, TMED4, STT3A, DHCR24, TMEM97, SYNGR2, PDAP1, SPCS2, EMC4, DDOST, HACD3, ERGIC3, CANX, TMEM43, GET4, RPN1, UFL1, STT3B, LMAN1, UBL4A, HMGN4, HLA-A, HM13, SLC3A2, TMED10, BAG6, ERLIN1, TMED7, ARHGEF2, SURF4, PGRMC1, NOMO2, HMGN2, RPS20, SLC2A1
Column: mmc2.xlsx-WT-Gene
Caption: Table S1

Genes (482): HMGN2, CHCHD3, OSBPL8, ERLIN1, SCAMP3, NDUFV2, SIGMAR1, AUP1, GPATCH1, COX5A, SDHA, DHRS7B, ARHGEF2, HPS6, SUPT16H, PSMB3, PDAP1, TPI1, ZFYVE1, ABCE1, UBAC2, GET4, SRPRA, FAF2, LDHC, CCDC124, PPP1CB, GSTP1, HMGN1, NOMO2, EIF6, ARL1, RPS20, ALDOA, VDAC1, NDUFS2, NSF, COPB1, NBR1, MYH1, H2AC20, DIRAS1, LYZ, GSDMA, ATP2A2, KRT80, FYN, TPM3, TMED2, YBEY, EIF1AX, BSG, ATP5F1D, STX7, RPS17, ACTB, TOP2A, ACTR3, DNAJA3, ZNF706, NCLN, PPOX, SPINT2, FRG1, DLAT, STX8, ATP5PD, PRAF2, NDUFS3, TRMT112, FGB, MCM2, RAB29, NDUFS1, AVEN, TPM1, H2BC13, PGS1, CANX, FLG2, WDR83, LANCL2, TFE3, ZMPSTE24, FKBP8, SELENOK, DPM1, ACTBL2, EMC8, NKAP, PGAM5, SH3BP4, PES1, KRT2, THEM6, ARMC6, EIF5B, RDX, ZNF622, ARL6IP1, PGRMC2, BUD31, EMC10, TCOF1, BCAP31, ACTR1A, TMEM87A, STOML2, STX12, LIMA1, NDUFAF2, MT-CO2, JUP, RPS25, HLA-A, SFXN1, EMC4, USP16, NCSTN, YWHAE, LPCAT1, ABCD3, MARCKS, COQ8B, LMAN2, TFAM, GTPBP3, C4A, MDN1, EEF1G, KRT27, TOMM22, RAB13, DAAM1, ODR4, ANKFY1, DNAJB1, PCNA, VPS45, CIRSR, GPD2, LSR, CST1, XRCC3, DSC1, MYO1B, ASCC2, TAF2, TBC1D20, SYNGR2, TMED4, ATP6V1A, CAPZB, GCAT, ATG2A, NDUFAF3, TMED7, MOGS, GTF2B, UBQLN1, CAT, PCDH7, TNNC2, LMO7, HMOX1, PSMC1, ARPC4, NOP16, TMX2, SELENOH, CKB, MYL6, BCKDHB, CLTC, PPIG, RAB35, ATP6V1B2, KRT78, SNIP1, STT3A, RHOC, PANK2, WBP11, MARCKSL1, PPP2R1A, BUD23, VAPB, RICTOR, LYAR, DHCR24, TXN, SPECC1, GNG12, GNL2, VDAC2, APP, MYH9, SPCS2, CDC42EP4, XRCC1, TMED9, CTNND1, ABCF2, HSPH1, UACA, NOP56, HMGA1, CFL1, TECR, MORF4L1, EMC3, APOL2, SDHB, SEC61B, STT3B, PKN3, HOXA5, UMPS, POLR1B, LMAN1, SLC35B2, RHEB, EPCAM, SPTAN1, NUP210, TIMM50, ARL6IP5, SRP14, KRT10, SURF4, NUDC, PEX14, ATAD3A, BASP1, RHOB, COX4I1, ECM1, NSUN4, EMC2, SUB1, AHCY, IRS4, ITGB1, NCOA5, RPS28, PSMB5, PYCR1, PIP5K1A, LENG1, PGRMC1, TUBB6, UBL4A, ALOX12B, TSR3, PPIA, RPS10, ATP5F1A, CTNNA1, MYH10, EXD2, ATP1A1, EMG1, GOLGA2, KRT1, HLA-C, EPB41L2, GNA11, HACD3, TGM1, AMY1A, RIOK1, TMA16, FEN1, ANXA2, DAD1, EXOSC6, GNAI2, ACTN1, CDK1, KPRP, TIMM23, PNPLA6, CAND1, ATP6V0D1, MYO1C, DSG1, PHB1, RANBP6, GNAI3, MIEF1, ATP6AP1, YIF1B, CASP14, WHR1, M6PR, HSP90AB1, TSR2, PGD, RAC3, FLOT2, ABCB1, RPSA, PARP1, RHOG, PEX1, BNIP1, SLC16A1, ATP2B1, ZCCHC17, VAMP3, WDR6, TMEM109, RRAS2, SACM1L, C3, MYBBP1A, ZG16B, PHB2, ALG6, STING1, DSG2, EXOSC4, ALB, TAMM41, CHP1, UBA1, NACA, TGM3, CDK9, RPS15A, MYO1D, MYL12B, CYP20A1, RPS27A, NSUN5, ATP13A1, COPG1, VPS33A, ENO1, PAM16, RNGTT, CDC45, RALA, FN1, PKM, SYMPK, APRT, ZC3H15, ARG1, KRT77, IMP4, RDH14, SLC25A5, PRMT5, HADHB, MPG, SSR4, LCP1, SLC3A2, CDC42EP1, NSUN2, ATP6V0A2, AZGP1, ERGIC3, CDC42, SAFB2, TOMM40, FTSJ3, ALG1, TMPPE, AMFR, RPN1, ARFGEF2, CHUK, GNAI1, RPL23, HM13, EZR, OCIAD1, UNC45A, CDK12, DHX35, POR, COQ7, EIF4A1, SART1, ESYT2, SAFB, SLC1A5, VCP, CLCC1, ENDOD1, TBL2, RPL9, FKBP4, SMNDC1, SFT2D2, PIK3R1, OPA1, EMD, F10, ATP5F1B, H3-3A, SMARCE1, RPS29, CFAP20, RAB8A, UQCRB, MTX1, ATP6V0A1, PTPMT1, H2BC26, LSG1, CDK5RAP3, C1orf35, PNPLA8, TIMM44, UQCRC1, POLD1, SCAMP2, HSP90AA1, MMS19, RAP2B, DDRGK1, CKAP4, EEF1D, TMEM43, OTUD3, DNAJC2, VRK2, CWF19L2, ATP5F1C, ZKSCAN8, TMED10, SSR1, LTF, DHX34, SCO1, OCLN, DNAJC16, SLC2A1, SNAP23, DHCR7, MBLAC2, STUB1, SCRIB, MRPL10, TMEM97, MACO1, ERMP1, SLC25A3, UFL1, RAB8B, WDR77, RPUSD3, GNAS, NKAPD1, CCAR2, LCLAT1, RPL38, RPL22, SLFN11, DDX41, C19orf53, HMGN4, DCD, PRKAA1, ATG9A, AIFM2, LBR, TUBA4A, SERPINA12, PARP2, RPS7, IMMT, KAT7, AGPAT2, HK1, BAG6, H4C1, SEC22B, UBTF
Column: mmc2.xlsx-N41Q-Gene
Caption: Table S1

Genes (127): HMGN4, SEC63, DAD1, NOMO2, ATP5F1D, TMX2, GRAMD1A, EMD, MLEC, KTN1, CLPTM1, LSG1, LMAN1, EMC4, TMED9, DNAJB1, ATP6V0D1, HACL2, CANX, LBR, VDAC2, TMEM33, PGRMC2, TECR, LMAN2, HM13, SIGMAR1, SEC61A1, ERLIN2, DDOST, CCDC47, TOP2A, DPM1, ATP6AP1, TMED2, SEC22B, PTPN1, CDK5RAP3, H4C1, LRRC59, TMEM43, FRG1, THEM6, TMED4, IKBIP, ATP1A1, PGRMC1, SACM1L, STT3A, EMC3, MAGT1, EMC2, SSR4, ERLIN1, SEC11A, ALDH3A2, TMED7, NUP210, TMX1, HACD3, STX7, HYOU1, CIRSR, ATP13A1, ARL6IP5, EMC8, HSPA1A, HMGN2, SRPRA, CLCC1, VCP, ERBIN, SSR1, TMED10, RPN1, BNIP1, COPE, ATP2A2, NCLN, BSG, NCSTN, DDRGK1, DNAJC16, SLC1A5, SYNGR2, DHCR24, SEC61B, ASCC2, SPTLC1, CYP20A1, LCLAT1, PRAF2, UFL1, TMED5, TMEM109, YIF1B, HMGN1, HLA-A, ERGIC3, FAF2, SURF4, BCAP31, SPCS2, SELENOK, ZKSCAN8, RPS27A, ENDOD1, DHCR7, HEATR1, ERMP1, SMNDC1, SLC3A2, SUPT16H, AAAS, C3, VAPB, PARP1, RIOK1, SRPRB, H3-3A, RPN2, TSR1, ZMPSTE24, STT3B, AUP1, ANP32E, CKAP4
Column: mmc2.xlsx-L16P-Gene
Caption: Table S1

Paper: PMC8191293
